Paper: PMC6138936 (part 3 of 3)
Gene lists read by software from the paper's tables and supplementary files (Rummagene). Names were converted to human gene symbols, whatever the organism studied; row order is not kept.

Column: 13059_2018_1512_MOESM3_ESM.xlsx-MXE_H3K27ac_positive_n_99-Gene-symbol
Caption: MXE events, separately, taking the ΔHMs of eight identified HMs as epigenetic features (Fig. **3**)  Table S3. HM-associated AS exons based on k-means clustering. (XLSX 1088 kb)
Genes (85): RPL35A, AKR1B1, ABCC1, COASY, HDAC5, SPIDR, EIF4A2, APP, PRKAB2, IGFLR1, PSMD1, COL1A2, FAM114A1, ECE1, ABI1, MARK2, SECISBP2, ACADVL, CYP11A1, SLC66A1, CRELD2, RASSF4, ATXN7, PPARD, ENTREP3, BOK, PFDN5, PDLIM2, IKBKB, ARRDC1, COL1A1, MAPKAP1, CEP20, CTNS, ZBTB38, FCGRT, BAX, VGLL3, TAPBP, MAPK7, TARS1, ATP5PB, ANXA4, TWSG1, LGALS1, SUMF2, ERGIC1, YPEL5, REXO2, ETV4, PRKCZ, SMC4, COL4A2, BBC3, NECTIN3, IFT122, CBX3, EIF4G1, SELENON, HLA-A, POLE3, STAMBP, CDH3, HCFC1R1, RBPMS2, MKRN1, UCHL3, FOSL1, SNX19, SYTL1, RALB, CLASP1, TLCD3A, TOR3A, NMRAL1, TSPAN4, SERPINE1, PI4KA, KANK2, TANC1, ARHGEF40, LIMA1, FARP1, TMEM147, DYNLRB1

Column: 13059_2018_1512_MOESM3_ESM.xlsx-MXE_H3K36me3_negative_n_821-Gene-symbol
Caption: MXE events, separately, taking the ΔHMs of eight identified HMs as epigenetic features (Fig. **3**)  Table S3. HM-associated AS exons based on k-means clustering. (XLSX 1088 kb)
Genes (581): CCT4, EMC1, SPPL2B, IGF2BP2, ANKRD39, UQCC1, KNTC1, TPD52L2, PIP4K2B, PTAR1, RPL10A, SLC30A9, OTULIN, LETM1, LETMD1, BCL7B, DEK, MBD1, SLC25A23, DNAJC7, ANXA11, ERLIN1, HAUS4, KIF20B, MLH1, SF3A3, TAF13, GOLPH3, HMGXB3, UBE2Q2, UBA52, GALNT10, NSD3, SLMAP, LRPPRC, CPT1C, ANAPC7, KCTD1, UBXN4, CALD1, BDP1, CHN2, GCLC, U2AF1, PHLPP1, MTCH2, ZCCHC17, NTHL1, PIKFYVE, CHTF8, FBXL5, TIMM9, DLG4, PTPA, MARK3, CTNNA1, SPTBN1, ASAP1, NTN4, RBM34, OCIAD2, DAGLB, SLC38A9, ARHGAP5, SLC35E1, SUPT7L, RSL1D1, SIVA1, PHACTR2, ACTN1, CAPG, TATDN2, CENPN, MRTFA, TPM2, TMEM94, PRKAR2A, SPATS2L, ELP2, IL4R, CLN3, RPTOR, HPS1, HLA-C, TRMT2B, PDCL, RBPMS, COX6B1, SMC4, NDUFS1, BOD1, STX3, USP39, LSM14A, CAD, SIRAL2, DDX6, FAM193B, PDLIM4, NUP54, SUN1, TSTD2, NAXD, USP33, IRAK1, RPS5, RCC2, ZSCAN10, DRC8, LTBP4, MACF1, COL6A3, PYCR1, CD200, STARD4, SPIDR, SP3, RYK, HNRNPD, EIF6, PLEKHH2, SANBR, TPM1, MAP3K8, SLC39A10, KANK1, CHLSN, TK2, ZNF687, STK24, HSPA4, EIF4G3, RHBDD2, BACH1, NUB1, USP44, BAZ2A, SDC4, CNNM3, APP, PPHLN1, DDX39B, MAGI2, GINS1, SAMD4A, CDH24, EPB41L3, NUP93, IGF2BP1, OCIAD1, GRAMD4, ARRB2, NIPA2, SLC35B1, YIPF2, MAPK6, ZNF263, DOCK1, UBA1, PHF3, ARPP19, ATF7IP, FNDC3B, MTHFD1, TBC1D15, TBC1D1, PARP2, CLTC, RFC4, HNRNPM, MIS18BP1, ERI3, HDAC7, RESF1, DDX19A, CCDC82, ABCC5, KDM5B, SUGT1, BRWD1, PRPF40A, COL1A1, HMGA1, TBC1D14, CSNK2A1, NMT2, CSDE1, EIF3L, CUL5, MAP7, DLGAP5, CCNG1, EPB41, CCAR1, FOXRED1, SMIM7, CSPP1, NAGPA, DDOST, CABIN1, ALG3, EIF4E2, SEPHS1, HAUS8, ERCC1, PDS5A, GORASP2, CHKA, ATIC, KLF7, SEC11A, UBE2D4, ALPL, SRSF7, PIM2, ABCB10, TCF7L2, RFC1, SLC9D1, TANGO2, HFE, SIK3, MRPS15, MCRIP2, BICD1, NUP205, DGUOK, GPC2, LRIG1, LARP4, SETD2, DNALI1, ZMYND8, UBE2Q1, MCFD2, CRMP1, EPB41L2, UPF3A, MICAL1, PHF14, CAPRIN2, BCL2L12, YY1AP1, FAM3A, ABHD12, HMGXB4, PTK2, ARNT, SVIL, PNKP, DHX29, SLC71A1, ZZZ3, PPP6R3, TOM1L1, MMS19, MYBL2, ZNF544, ANKRD11, HACL1, MLXIP, PPAT, DSN1, ZNF142, YWHAE, LRP8, MED4, ZNF121, HK1, TRAIP, MARK2, KIAA1958, NOL9, PRRC2C, SLC35F6, TATDN3, RPS9, NFATC2IP, CCDC90B, BCAT1, CTTN, MAGOH, ZFYVE27, TTC7B, RABEP1, ACTR1B, CTPS2, TXLNG, AURKB, FDFT1, NME1-NME2, DAB2, RBMS2, RPL30, SEC24B, USP34, ATP13A3, HIF1A, DAP3, ENAH, TTC17, STYXL1, PSMG1, GYG1, SUMO2, SNRPE, JMJD1C, HDHD5, SAMD8, ATP5F1C, CCHCR1, ATP6AP2, GULP1, RPAIN, ZDHHC5, ANAPC11, ECI2, BARD1, LTBR, CCDC88A, TBC1D31, ARHGEF17, FOXN3, GTF2A2, ZNHIT1, CRTC1, MPHOSPH10, CAMK2G, EIF2A, RBM6, UEVLD, PDCD7, SLC39A9, GSDME, PCBP2, CRCP, SEC24C, PLEKHA5, RGMA, SCAP, SKA2, PCMT1, TRNAU1AP, H2AZ2, CBS, LTBP1, BECN1, PMS1, ERCC6L2, NEK6, WDR76, VIM, MAPKBP1, NFATC4, RPN2, SNRPF, ALG5, PLXNB2, NID1, VARS1, MRPL38, SHANK2, IARS1, CIZ1, DDX46, PDXDC1, CD46, SEC62, BMP2K, ACAA1, EEF1AKMT2, LIN54, CELF1, ERGIC2, TADA3, YEATS2, CSNK1A1, PRC1, HAUS1, SMARCC1, KDM3B, DCBLD2, AXIN1, USP1, TM9SF4, UBE3C, NUMB, DNAJC11, DOT1L, NUP214, MAN2B2, PTP4A2, SERINC3, RABEPK, BAZ2B, DERL2, PPRC1, ZNF236, CAPZB, ATP6V1H, ZNF280B, GNG4, REXO2, SMG5, MADD, LCMT1, SUB1, DLGAP4, NOP58, GPN3, ERICH1, POLL, NUP88, AFG3L2, SRSF3, SLC37A3, EIF4B, DONSON, OGT, COQ8B, SHOC2, MPHOSPH9, RPS16, NAP1L1, TMEM14B, PLAUR, NELFA, PRRC2A, TULP3, UTP6, ARFGAP2, PSPH, TRIM33, FAXDC2, USP32, LDLR, ITGB1, PCNP, CHAF1A, TMPO, GLE1, KRAS, MCUR1, MSH6, BTF3, EHMT1, CD44, TRAM1, MTDH, STT3A, SPG7, SOD2, FBH1, AHDC1, GYS1, PNPT1, PHF21A, ARIH2, GALNT17, SUGP1, PUM2, PPP2R5C, DFFA, PAIP1, DNMT3B, ATG16L1, APOBEC3F, SUMF2, COPZ1, FOXJ3, FAM53B, SHMT1, KIAA0319L, GOLGA3, PHF20, ALDH2, PLAA, CHTOP, AKR1B1, MTF2, USP10, TEX264, TNPO1, EEF2K, SERPINB9, ACIN1, SF3B3, MAPKAP1, TGFBR1, HNRNPH1, NCOR2, SKIL, MTERF4, FBN2, POLR3H, GTF2I, ATP5MF, CPSF4, FN1, FNBP4, CNDP2, PMM2, UBE2G1, CCDC138, ABCD4, SLC16A1, PLXNB3, TMEM161A, TPST2, NASP, CACNA1H, MTOR, PNISR, PSMA3, TFDP2, NPRL3, NDC1, HSDL1, SLC22A17, DPH5, DNMT1, HNRNPA2B1, BPTF, PABPC1, COX6C, MAVS, INTS14, PIGG, PKP4, ORC6, KIF23, FGFR2, CKAP2L, MKRN1, GAN, EZR, OSBPL8, LARS1, NEDD4L, MTRES1, METTL5, EAPP, QSOX2, SUPT20H, IST1, GAL, NOP56, PABPC4, UTP18, ABCC1, SNX17, LTAP1, USP16, CIC, FBXW8, USP28, ZNF341, REXO1, TGFB1I1, ZNF532, HDAC11, WDR12, PKD2, SLC68A1, ZDHHC13, CCNI, CREM, CAST, NONO, PARP12, ANKRD52, PI4KB, BIN1, RFC2, ANKRD13A, CNIH1, CAB39, SIN3B, LMBR1L, TRIM36, ASCC2

Column: 13059_2018_1512_MOESM3_ESM.xlsx-MXE_H3K36me3_positive_n_971-Gene-symbol
Caption: MXE events, separately, taking the ΔHMs of eight identified HMs as epigenetic features (Fig. **3**)  Table S3. HM-associated AS exons based on k-means clustering. (XLSX 1088 kb)
Genes (724): SEL1L3, PCNP, CLCN2, WIPF2, SRSF3, CHD4, YEATS2, MORF4L2, METAP1, MYSM1, PSMB3, TEAD4, CCDC9, SLC2A11, LRWD1, RBFOX2, SUN1, SND1, RRBP1, ZMYND8, PTPRF, HDAC7, SEC31A, HERC4, OBSCN, KANSL3, VEGFB, TPST2, COA8, SPG11, CNOT10, LDLR, MATN2, HMGA1, DPH5, SYNE4, ZNF354A, GYG2, ODF2, RBM6, GULP1, IGFBP5, CTSC, MTG1, YIPF1, SPTBN1, SYTL2, ROGDI, LSM14B, CLMB, PROSER1, RPL36A, PEDS1, ARPC4, MFAP2, DOCK1, RAB34, MYH14, ZSWIM4, CTBP2, ATPAF2, ALMS1, TMEM87B, TULP3, ERI3, ITGB1, NME1, ANKS6, ZFX, TRAK1, POLL, ANKRD54, NOLC1, ARHGAP5, DBNL, SERINC3, NUP155, TMEM209, CNOT11, TMX2, MPDU1, U2AF1, AGER, CPT1C, SCMH1, RAB5B, PIP5K1A, GNB1, CDC25C, ITSN2, MMS19, LRIG1, RNF168, SURF1, RANGAP1, CSE1L, GPAT4, ELP2, TOR1AIP2, PDPR, ECE1, FNTA, RBM23, MIMS1, ANXA6, ADD1, ETNK2, ILF3, MTCL2, SLC6A6, PPP1R8, COPG1, COL27A1, SCAI, CBX5, SPRED2, MAVS, MTMR4, TBC1D7, MTMR1, SLC35B2, PSAP, C11orf58, RPAIN, SNX25, UPF1, SLC39A13, SLC37A3, ZSWIM6, ATP5PO, TSPAN4, C8orf76, YES1, BIN3, DHTKD1, RALY, PDCD7, METTL26, IL4R, EPS15, MIF4GD, EPN2, HNRNPH1, CIZ1, WDR53, SLC67A2, PGLS, ADAMTS10, RAD50, MYO1B, PLEKHA4, EIF3L, CTTN, NAP1L1, UBE2B, FGFR2, LAPTM4B, RPS19, HDAC6, LDB2, NOL9, LPP, ZNF687, METTL6, RNMT, MAP4K4, DAP3, HMG20B, CLK1, TMEM219, PRKD2, TUBGCP5, ANXA5, TMEM260, DNAJC8, USP37, ARHGEF7, TM9SF1, TAOK1, THADA, TUG1, IPO13, SLC12A9, SULF1, IQGAP1, CYP20A1, DARS2, MVP, SLC66A2, YY1AP1, SLC22A17, TENM3, MYBL2, IFFO2, SULF2, PITPNA, TSPAN5, CERS2, CDYL, NUBP2, HACL1, RSU1, OFD1, ANKRD11, USP44, NDC1, RABGGTB, AGO1, CABIN1, MBD1, CYP11A1, COASY, NOTCH3, ESCO1, FAM193B, MAP2K1, TPM2, CCDC136, LOXL1, MPZL1, SUGP2, RPN1, PI4K2A, INTS2, IGF2BP2, AHDC1, SNAP23, UPF3B, PARK7, FBXO17, NUCB1, CENPF, NSUN2, SEC24B, FBN2, CCDC134, RUSC1, RAB22A, LARP1B, BAZ2A, DCAF6, TSLIG1, ANKS1A, HSCB, CTBP1, TRAP1, ZNF532, SENP2, EEF1D, BCAT2, TRIM5, CCDC90B, EIF3K, TGFBI, SCAP, ANXA11, SHISA5, RPS18, ATXN7L1, MAST2, GPBP1L1, AMBRA1, SHMT1, ETFA, EIF2B1, MYLK, HDHD5, HP1BP3, UPF2, YWHAE, GON4L, PDXK, ZC3H14, TMEM248, ATF7IP, LSM14A, CDK5RAP3, PLBD2, CSNK1D, WDR20, MLH1, B4GALT3, SEMA6A, MTHFSD, RIOK3, PRUNE1, TBC1D22A, ING4, SRP19, MOB1A, CNN2, RBBP7, SPATS2L, EI24, CAPZB, ELP6, NIPBL, U2SURP, CMIP, GSK3B, TRA2A, GCN1, ZDHHC5, KCTD17, FAM219B, LARP4, SMPD4, MBTPS1, KDELR3, MRPL4, AXIN1, NR2C1, ACADVL, SLC38A7, AKT1, CEP85, FBN3, PAPOLA, ARMC9, NACC2, PTGES3, FTH1, FKBP10, DEK, TRABD, MTNAP1, PAFAH1B2, ZMYM4, NIPA2, RAD52, SLCO2A1, PLXNB1, FXR1, ZNF521, GLOD4, IFT46, CHD9, CORO1C, RABEPK, NDUFV3, SUPT20H, TXNDC11, SGSH, MDM2, BRAP, DDI2, ATG4D, ALG3, POMT1, STAT6, ELF2, HEATR5A, GPR137B, PALLD, FASTK, FOXN3, NID1, DNM1L, MTA3, STX4, AUTS2, FOXJ3, TGDS, ERCC2, HSP90B1, CAPN5, SLC7A1, KLF7, ATP5MC2, ATP6V1H, BLVRB, MRPS15, COQ4, MTIF3, SEC23A, CSPP1, ZCCHC17, CD151, UBXN6, YKT6, ANLN, CHAF1A, SLC9D1, POLR1B, MTR, CDC50A, COMMD4, TSC22D4, DPPA4, ATF1, GLCCI1, KDM5C, BCKDHA, CKAP5, LRCH4, GRB10, XPNPEP1, MTMR12, TMEM94, TMEM14B, CDC45, ABCD4, NAPRT, ARHGAP1, UBE2K, ELOC, HMGCL, SANBR, KLHL22, OCIAD1, CUX1, NPRL3, DDHD2, CBFB, INTS8, TEX264, FLVCR1, NT5C3B, PIF1, TPP1, RIC8B, PSIP1, ATAT1, NTAN1, ZNF512B, CSNK1A1, AP2A2, SPNS1, LRRFIP1, FANCA, TXLNG, SUB1, NDUFA7, MYO9B, METTL5, RPS8, SBNO1, METTL3, DLG5, PTPN11, CFAP36, AFMID, FAT1, ARPC2, APOC1, ENGASE, PSAT1, TXNDC15, LPCAT4, PDLIM2, TSPAN9, CCM2, ZNF121, RALGPS2, ERCC3, TOP3B, CLIP2, SCNM1, TPT1, MCUR1, CD46, USP1, PPP1R18, PPFIBP1, DMKN, RBX1, TBC1D9B, ATXN10, UNKL, TYK2, CSRP1, SIVA1, EPS15L1, OGT, MYL9, CRTC2, OSBPL11, PDE9A, RPS24, ACAD8, PRMT1, RCOR3, ACTR6, TRMT2B, VPS29, MRPS18A, CTPS2, RGS10, CTNND1, SMARCA1, MITD1, ESPL1, NCLN, PLEKHA5, SMC4, BCAT1, TMTC4, KLHDC3, TIA1, MKRN2, RNF10, HMGCS1, SPPL2B, ATXN2, SYMPK, PHLDB1, DNMT1, ANO6, BUD13, ZNF562, ERAL1, AGO3, STK38L, NFATC4, RPS2, CNDP2, ABCC4, PALM2AKAP2, SEC11A, DYNC1LI2, EPB41L2, TEAD1, FBLN5, LTBP1, EIF4G3, SPART, CLN3, CCDC150, RAB11FIP3, TXNRD1, RACK1, PGPEP1, MKLN1, STRIP1, PHGDH, MTERF4, HNRNPA2B1, EEF1G, ABI2, SCARA3, SF1, RNF121, ITGB1BP1, SREBF1, ADPGK, EPS8L2, HLA-B, RAB17, EBPL, RNF8, EGLN2, MAEA, DGUOK, XPO6, AK2, FBXL4, METTL23, ZMYM5, TLN1, LRP3, SKA3, ZZZ3, PPHLN1, ETV6, GPATCH2L, JARID2, RC3H2, SLC17A5, RPL11, TM7SF3, ETFB, DLC1, NUP54, SYNRG, SPEN, U2AF1L4, HACD3, STT3A, GTF2I, SCAMP2, COPE, ELP5, EZH1, NCSTN, POMT2, APEH, POGLUT2, SPIRE1, AMMECR1L, UTY, LDB1, ACO2, AACS, MRTFA, HYOU1, IPO9, PDE5A, KDSR, FDPS, OTUB1, MPHOSPH9, ANXA7, NCOA4, GIGYF1, USP46, TOM1, SPG7, SLC71A2, SMARCC1, SAAL1, USP31, ANKS3, KXD1, HELLS, DENND2B, GTPBP10, RIPK1, TPGS2, POLR3E, ITGB5, DENND5A, TBCD, NUP160, CNIH1, GLIPR2, NRDC, AASS, NMRAL1, NCOR2, BLTP2, RNPEP, SLC33A1, UBE2Z, STX2, PPARD, GPN3, MAP7, DPP8, FAM114A1, SUGT1, SDAD1, SNX5, MIA2, KCTD20, ATP1B3, FLT1, FOXM1, POU2F1, FCHSD1, MAP4, SAE1, NEMF, RNF170, LCMT1, JADE1, TRIM65, ZNF638, PPRC1, PIK3C2A, ZSCAN18, CEP57, MBNL1, GOLIM4, MFF, BCAR1, ORAI2, SH3YL1, LRPPRC, PMM2, SNX12, UROS, FBLN1, FN1, LSR, USP13, TPD52L2, RPA1, VCAN, NEBL, MTF2, SFXN5, METTL2A, STARD10, NIT2, STK25, PLEKHA6, NHSL1, MIER1, PTK2, ZNF451, ZFC3H1, UBE3C, WDR27, CCDC32, AFG3L2, SVIL, ZNF512, ZFAND3, QSOX1, CYFIP1, FSD1, TNC, LRP8, IRF3, ZDHHC16, BICRA, MCM10, PARVA, PDZD4, CLN6, ACOT7, NASP, KBTBD2, NAV2, TRPM4, RAC1, USP34, WIPI2, PKD2, TOLLIP, EPB41L3, POGZ, TTL, RTCA

Column: 13059_2018_1512_MOESM3_ESM.xlsx-SE_H4K8ac_negative_n_180-Gene-symbol
Caption: MXE events, separately, taking the ΔHMs of eight identified HMs as epigenetic features (Fig. **3**)  Table S3. HM-associated AS exons based on k-means clustering. (XLSX 1088 kb)
Genes (154): MTHFD2, ENTR1, GEMIN7, CD44, WDR89, STAG2, MGRN1, PLXND1, CLK4, EIF6, SLC66A1, TRA2A, APLP2, RPL17, CCDC136, THEMIS2, DGUOK, CSNK1A1, FAM13B, RHBDD1, RABL2B, ATP2C1, ACTR3B, RNF19A, ACIN1, FOXRED2, TPM4, NDUFB3, PBX2, ABCB6, ITGB4, ARHGEF10, PRKAB2, BIN1, ACSF3, WNK1, IRF3, METTL26, DEF8, EMILIN1, HNRNPK, U2AF1, ADPGK, PDGFRB, WNK2, CCND3, STX16, TRMT2B, UBL7, NCK2, LCOR, ANAPC16, TNFRSF10D, KLRG2, GPC2, ANKRD13D, OTX2, SCN5A, HDAC10, FBXW9, BOK, COL1A1, STARD10, DENND6B, SUN1, CTNND1, TM2D3, ST6GALNAC4, ATP5MK, HDAC11, CRTC1, CSNK1D, CYBC1, BCL2L11, SYNJ2BP, RAP1GDS1, DEDD2, GUCD1, MICAL1, TRAPPC2, MPI, SMC1A, AP3M2, ANAPC15, INSR, ANKS6, GDPD2, ATP6V0A1, MAP3K4, ABHD14A, FAM53C, TNFRSF1B, PPP1CB, KIF13B, TBC1D1, MRPL55, LDB2, YIPF1, TBC1D2B, GAA, PTP4A3, NDE1, RILP, TNRC6A, USP13, TENM3, NOTCH3, STK25, ZBTB25, HM13, PUF60, GALE, TPST2, TIMM8B, SON, PTPN23, CASK, NSDHL, ANKRD17, SFXN2, CLK3, SYTL2, C1orf54, RPUSD1, ALDH16A1, HSD11B1L, RSU1, CHID1, ATP5F1C, ZNF227, ARMCX2, TCF7, TRPT1, FDPS, AURKB, TYK2, FANCE, LARGE2, ST6GALNAC6, UBXN11, MYO1B, TSSC4, ALAS1, ARHGDIA, RAC2, MMAB, HYAL2, GCAT, SLC12A9, SIGIRR, SMARCD1, EIF4G3, CDH5, PAQR5

Column: 13059_2018_1512_MOESM3_ESM.xlsx-SE_H3K36me3_negative_n_664-Gene-symbol
Caption: MXE events, separately, taking the ΔHMs of eight identified HMs as epigenetic features (Fig. **3**)  Table S3. HM-associated AS exons based on k-means clustering. (XLSX 1088 kb)
Genes (487): GALNS, TRMU, RHOT2, CASTOR1, ABI1, RBM39, BIN1, MARK2, ACAD10, ZDHHC13, USP28, HPS1, VEGFA, KSR1, DMAC2, KANSL2, HNRNPDL, TPM1, BAIAP2, DGKD, SERPING1, FUBP1, PCBP4, TMEM69, RPL24, ACAP3, SPAG9, MKNK1, COX5A, CCM2, GANAB, PIP5K1C, SLC25A29, MED16, AKT1, NEK3, HDAC7, MAP7D1, ARHGEF10, HERC4, PALM, TTL, SEC61A2, CTNND1, ABLIM3, SKA3, RPTOR, BCAT1, CIZ1, SF1, RBFOX2, TCERG1, ZFYVE21, IP6K2, PFKM, PHLDB2, CCNT2, GGA3, FASTKD4, OGFOD3, HRAS, INF2, ZNF142, XRCC3, TRIM36, PTAR1, CTSC, CTC1, ATF2, KIF1B, CDC42BPB, ZRANB2, CAMLG, DDX11, GORASP1, LETMD1, ADARB1, CCDC57, CLK2, EXOC1, SETD4, DEPDC5, TEX264, FHOD3, TM7SF3, SLC9A5, GK5, PEA15, FYRD1, KNOP1, MTMR14, DNM1, MADD, RNF38, SMU1, THYN1, TECR, ACOT9, CEBPZOS, FUBP3, QDPR, EXOSC3, KIAA1217, MICAL2, ZC3H14, PCNP, KANSL1, STRN3, PIBF1, LRRFIP1, PLPP1, MBNL1, PELI3, RHBDD2, CD46, ANKRD17, CTDP1, POLR3D, ASB1, RAD51D, CASP8AP2, DENND4C, IGSF9, PPHLN1, PATL1, FRMD4A, UBE2V1, EIF4B, BID, CCDC28B, FBH1, MORF4L2, SLC25A23, LAS1L, NAV2, WIPI2, MPST, DAG1, RFWD3, RPE, DENND5A, PXMP2, MTERF4, FERMT2, HMGCS1, TTI2, NF2, ATP11A, IFT20, RWDD1, PRXL2C, EIF2S2, CEP295, SYNRG, DNM2, BOLA3, DNMT1, PPP1CB, HM13, RAB17, LSM14B, ZNF786, GNAS, DAZAP1, RBBP6, SMCHD1, PRR11, SLC2A10, BCL2L12, UBP1, RAD52, MFSD12, PEX19, PHPT1, WRNIP1, PNISR, WBP1, APOM, SLC27A1, GRAMD1A, TCTN3, SH3YL1, EMC10, TRIP12, KIF23, SAMD4B, CRELD1, FNIP1, TPCN2, KIF13A, PLA2G6, EP400, MYH14, SYNGR2, KCTD17, ZNF317, NAPRT, THEMIS2, PBRM1, EFHD2, DOP1A, SLC4A7, ZNF207, RAPGEF2, FBXO38, ASCC2, SFXN5, RREB1, BCAR1, PHYKPL, LAMP1, CTTN, IQCB1, ZGRF1, MTA1, AXIN1, MFGE8, ERLIN2, METTL26, AUTS2, POMT1, SLC26A6, FOXM1, CCDC88A, GTF2I, SCAMP4, OS9, VPS16, EEF1D, NBPF12, ASPH, UQCRH, TMEM129, USP10, HMGCR, CAPN7, PRDM2, SPTAN1, INO80E, NID1, GLI4, PICALM, PPRC1, BECN1, POU6F1, GON4L, SRSF3, CLASP1, TP53I3, CHKA, U2SURP, FMNL3, CEMIP2, NCOR2, SMPDL3A, RPL17, CAST, NIP7, ASIC1, KCTD20, HAUS4, RESF1, TUBB6, DYRK1B, DOCK9, TNFRSF1A, PPP6R2, RALGPS2, RBM47, KDM6A, SOCS7, ZDHHC3, MTCH2, NOP16, LDAF1, VLDLR, RBMS2, POFUT3, BAZ2B, EFCAB14, TSC2, VASP, NONO, SYNE2, AAAS, EHMT1, CEMIP, ENTR1, TRIT1, CARD10, OGFOD2, ABLIM1, METTL23, CLSTN1, CLDN12, CCDC136, ARHGEF1, KHDRBS1, PBX1, ZNF502, ERBIN, RCBTB1, DMTF1, OBSL1, SEC31A, SMIM7, FGFR2, PRPF40B, LRRC27, MBNL2, CDC42BPA, SBF1, MAVS, GLI2, TBC1D1, SMARCD1, NOLC1, TEAD1, PTBP1, TYK2, ZSWIM9, PPM1K, CAMSAP1, ADD1, METTL3, PUF60, ENAH, PSMA6, GABRE, SPEN, MYL6, ADPGK, MBD1, ZNF263, SPG11, NFS1, LRIF1, CALD1, BANP, RBM5, ACSF3, ACYP1, ARID3B, GOLM2, IFT22, FLNC, NUP214, SYNCRIP, ACTN1, RHOT1, CD200, DEF8, INPPL1, IGF2BP2, AP1B1, EXOC7, UTY, RFC1, INSR, TTC13, TFDP1, WDR19, ZNF185, CAD, CAMKK2, GRHPR, MPHOSPH9, HLA-B, ARHGEF11, RELA, CREBBP, PTPRZ1, BPTF, NR4A1, VAV2, WASF3, SRRM1, NLGN2, NDEL1, FAHD2A, RALY, CAPRIN2, TCF7L2, ADCY6, PTGIS, ZMIZ1, SFSWAP, ZNF415, NHERF1, ANAPC7, FAM13B, MEGF8, MEGF6, GANC, TNK2, HNRNPH1, TBC1D13, USP8, NDUFV3, ESPL1, TARS2, RBM10, COBLL1, TNFAIP2, MYO1B, BCS1L, TSLIG1, ADGRA3, PTPMT1, PSAT1, STPG1, LRP8, BROX, MCAM, HSD17B14, TMEM161B, EIF3E, PCLAF, AKAP10, DTX2, ARHGAP17, MLPH, DGLUCY, PCED1A, ZC3H4, ZC3H18, GOLGB1, SLMAP, TMEM198, RBM23, RHNO1, ATXN2L, ZMYND8, RPAP3, WNK1, DOLPP1, KTN1, OSBPL3, DECR1, NPRL3, ANKS6, NR2C1, PIKFYVE, CFAP119, CD44, WDR73, ERI3, TSPAN4, AMPD2, ACAA1, ORAI2, ZNF143, PRRC2A, PTP4A2, CDCA7, CARD8, DRC4, TBC1D25, SHOC2, TRERF1, ZNF3, SLK, ARHGEF40, PTK2, FN1, CEP72, L3MBTL3, DCBLD1, PLEKHA1, ZSCAN29, DZIP1, CDC42SE1, ZNF516, SHMT1, OPA1, GMIP, SLC50A1, PGAM5, MYRF, ABI2, CBY1, NLE1, ATP5MK, C1orf54, SLC22A17, TOM1L1, TUG1

Column: 13059_2018_1512_MOESM3_ESM.xlsx-SE_H3K36me3_positive_n_1062-Gene-symbol
Caption: MXE events, separately, taking the ΔHMs of eight identified HMs as epigenetic features (Fig. **3**)  Table S3. HM-associated AS exons based on k-means clustering. (XLSX 1088 kb)
Genes (703): SEMA4B, ATOSA, KNOP1, PI4KA, SLC4A11, ACLY, RHOU, SYTL1, AXIN2, EAF1, MYO5C, ACTG2, HIGD1A, TCFL5, EPHA2, PTPRS, PTPN11, ZMYM5, STARD4, ADARB1, HAUS8, MBD1, KIF13A, UBQLN1, ZNF507, RO60, PRODH, OXNAD1, SLC35H1, NR2C1, SNX5, NOL9, DST, CACNA1H, PRKCQ, ARAP1, LSS, PPHLN1, DMWD, TCERG1, PTPRA, USP28, NAE1, HIF3A, NDUFV3, RAPH1, PACRGL, GFPT2, TCF12, SIRAL2, AMMECR1L, ECI2, RPS3A, ATP2A1, TRIM46, LRP8, SKA2, TMPO, MGST1, CEP95, SORBS1, CSF1, ZNF638, ZSCAN12, CDCA3, ANKRD10, SLC38A9, ATG4D, PARP12, EPB41L2, WASHC5, SCLY, GPCPD1, MAP2K7, XPA, RERE, CKAP2L, SVIL, CREM, RBM23, ESPL1, ZNF664, TRPC4, CROCC, DBF4B, LRP11, GRTP1, NME1-NME2, GUSB, DNASE2, CREB3L2, ZNF875, TNC, LETMD1, YBX1, UPF3B, PPP4R1, NSD2, DCAF1, PPFIBP1, BMPR1A, SLC7A8, FBXL4, TUFT1, RPL5, BICRA, CRAMP1, NUP62, ORC5, RC3H2, DDX42, CCDC150, TERF1, MAGI1, PDE9A, EFCAB14, CDC16, PIP5K1A, NAP1L1, DGKD, BAG6, DDX11, SSBP4, POGZ, CLSTN1, CYP20A1, ABHD16A, DNM1L, MUTYH, EEFSEC, RBM38, DCAF17, TIMMDC1, PITPNM2, ACTN1, ARID4B, EPN1, GYG2, SECISBP2, PHOSPHO2-KLHL23, OTUD3, CLK2, ZNF678, GTF2H1, USP34, VPS54, LARP4, ZSCAN20, MYO18A, ADD3, ANAPC11, PRDM2, ADIPOR2, RHBDD2, GATAD2A, TUG1, FGFR2, ING4, GSDMB, NUP133, ARHGEF11, NUMB, F3, FASTK, FOXM1, XAB2, CPNE1, AGAP1, CD46, COL6A3, ZBTB2, CSNK1G3, GLG1, ZNF618, PPP2R1B, PAMR1, CLASP1, PLEKHA2, TM9SF1, DPAGT1, TET1, UGT3A2, CPXM1, RALGPS2, NOLC1, IQCB1, GGCT, CARM1, XIAP, RBM5, HNRNPA2B1, TJP1, DNAJC21, MOB4, RIN3, GPBP1L1, TNRC6B, BCAS2, SF3A3, PALM2AKAP2, MAD2L1, HAUS7, TMEM126B, LTBP1, VPS52, YWHAE, PLA2G4B, IP6K2, EHMT1, SMC5, ZNF202, SUMF2, RICTOR, ABCA3, MAP4K4, PRKACA, XPNPEP1, RHOBTB1, CHTF8, HMMR, ORC2, PDLIM2, BORA, RAC1, ARVCF, LRIF1, DOCK4, UXS1, DUS1L, OGG1, PRMT7, SRCAP, SETD5, HSPG2, ZC3H14, TPCN2, MORF4L2, LRIG2, TMEM218, YME1L1, NRDE2, DNASE1, HMGXB4, CHD1L, VPS13B, LRRFIP2, PPWD1, ADCY2, PRPSAP2, USP9Y, NET1, BLM, CLCN3, TRIP10, SLC5A6, SRP19, SREBF2, NLGN3, ZNF644, ASXL1, MAVS, BECN1, WNK1, LRSAM1, DGUOK, EPN3, IQSEC1, ACAD11, LOXL3, SYNE1, SKA3, ABHD17A, FOXP1, ELMO2, TIMM9, CEP57, ZMYM1, MTF2, CACNA1A, CIZ1, LAS1L, PUM2, TRMT1, PSMD13, TPD52L2, DNAAF2, BBX, NOA1, VPS26C, TNRC6A, UFD1, CREBBP, SEC14L1, FLVCR1, KIAA0232, FASTKD1, UBTF, U2AF1, TARBP2, UBE2J2, YY1AP1, LRR1, AFMID, PRRC2A, RAC2, PSEN2, DEPDC1, FRAS1, PATZ1, RABGAP1L, ERP29, SSX2IP, CASP8AP2, ZCCHC8, EPB41L1, SERPING1, C1orf54, POLE2, ERC1, IRF3, RHBDD3, KPNA5, JAKMIP2, FOXN3, FIP1L1, ZC3H4, FBN3, WDR1, TMC6, ZNF317, KLKB1, MTRR, MRPL33, STX3, CPZ, KPNA1, MAP4, PPRC1, RCOR3, MGME1, PMM2, RPUSD3, SLC37A4, NONO, KIAA1191, GABRP, ZNF410, PLA2G3, TBL1X, UEVLD, CAPN7, SLC25A29, RPL17, GCC2, KIAA0586, RFT1, PHF14, ABCD4, ECT2, SLC25A23, TCF7L2, TMC7, N4BP2L2, GOLGB1, FXR1, NRP1, BRSK2, RPP14, SLC2A11, MGA, FAM13B, CAMLG, ALDH1L2, LEPROT, SMPDL3B, CDCA7L, EMILIN1, MLLT1, BIRC6, SMPD4, NOTCH1, LAMA5, PLEKHA1, NAGLU, LTBP4, RTRAF, TAF5, PABPC4, POLR3H, VCAN, ZNF217, SEMA6A, SAT1, SYVN1, PKD2, PTPRN, KDM6A, GLYR1, PRKDC, RWDD3, OBSL1, EIF4G2, EXD2, FAM53B, SEC16A, NEK4, DDX52, SLCO2A1, SLC2A6, MAP7, COPZ1, THEMIS2, FUBP1, RPAP3, SLC37A3, CDC7, VWDE, TRIM33, PTBP1, SHF, TOR2A, SMURF1, PHF21A, GCAT, PFDN1, ATG4B, RWDD2B, EDRF1, SLIT3, CDON, CERS4, KCTD20, INSR, GOLGA4, SLC68A1, TDG, SGO1, CAMKK2, CCDC14, STX2, SPAG9, ENOSF1, HDAC7, TRIM41, ADNP, ANAPC7, SLC29A2, LTA4H, CTDNEP1, TEAD2, RARS2, RXRB, N4BP2, DNAAF9, TSPYL2, AP2A2, CNMD, LSM14B, JMJD1C, ADGRL1, PAK4, DENND5A, MAEA, POMK, GRAMD2B, CLINT1, CHFR, REPS1, SGSM2, POLR3F, HTRA2, GSTT1, OPA1, PHF1, FBH1, HERC4, IVD, RBM6, PKP4, PPIP5K2, PPOX, SLC36A4, P2RX4, PLEKHM2, TFCP2, RAI14, MSI2, CLK1, KNTC1, ZNF215, ANAPC16, OGT, PTPRM, SIN3B, POMT2, WIPI1, CAPRIN2, BAZ2B, PHKA2, SELENOI, H2AZ2, RPS28, DENND4B, RMP64, PIF1, MDM4, RAB11FIP3, SNAPC5, CARMIL2, AKAP8L, PTGES3L-AARSD1, PUS1, AKR1A1, ERCC1, LARGE2, MSH2, RBCK1, PATL1, AASS, SLC15A3, NAXD, PHACTR2, FBLN1, FAM169A, GSE1, TARS2, PIEZO1, GRB7, NEURL4, BPTF, SMTN, CYP2S1, NMT1, NHSL1, CDCA7, RPS6KC1, ARAP3, SAMD4A, KHDRBS1, SLC4A7, TOM1L2, MARK2, UBR4, IKBKB, PAM, NASP, ERBIN, ANGEL2, ZNF267, CEP78, NDOR1, NAPA, UTY, ELP2, VLDLR, SMARCC2, SEMA3F, LMO7, ZNF195, IGF2BP3, TRIM36, WDR73, EML4, BCLAF1, OCIAD2, PAPOLA, CHTF18, ZNF367, ALG11, REXO2, ABCG1, PHF3, ILF3, NT5E, COQ9, COX15, MTCH2, DNMT3B, NCOR2, TMX2, TYSND1, PGS1, AKAP13, ZNF334, NQO2, SYDE2, ZDHHC16, SLC66A2, ANKRD13A, RETREG3, RACK1, FLAD1, YTHDF2, NPRL3, ZNF146, PBX1, PIN4, RIF1, PTAR1, RNF24, FLNA, SYNE4, PXMP2, MPHOSPH9, WDR27, KLF6, CTNND1, GUF1, ODF2, MADD, RPAIN, SLC12A4, TMEM63B, PLEKHA6, NCOA5, PRDM14, ICMT, PGAM5, DGLUCY, EPS15L1, KIAA0319L, RAD1, ZNF827, TLN1, NOC4L, ADAMTS9, KIF1A, USP54, KIAA0753, CEP43, METTL22, DPH7, NOL8, SMG7, ST7L, ERI3, FLNB, CCAR1, DNA2, HMGCL, TAP2, ZNF275, MFF, PLCD3, KDSR, EPB41L3, BUD13, SDHA, ZNF138, KCTD17, XRCC1, ATP6V0A2, SBF1, GPR176, KTN1, AKT2, CNOT6L, FGFR1OP2, SYK, PPP1R18, TANGO2, MRTFA, SYNE2, TXNL4A, FHOD3, ZSCAN29, RAD52, NFYA, SYNRG, THOC5, BICC1, BRCA1, RC3H1, CCDC77, COPS7A, BCKDHA, BCL7B, C5orf34, NCOA4, DROSHA, PRC1, HSDL1, OFD1, PCMTD1, HRAS, PNISR, UBAP2, MRS2, MIS12, CHAF1A, PPP2R2D, NR1H3, CD200, SPEN, CLTCL1, TBC1D23, HMGCS1, FANCI, LIAS, SOCS4, CCSER2, PALM, CACHD1
